Gene lists read by software from the paper's tables and supplementary files (Rummagene). Names were converted to human gene symbols, whatever the organism studied; row order is not kept.

Genes (1142): WAS, LIFR, CLSTN3, PLXNB1, STXBP3, VAT1, BTN3A2, LEP, VWC2, ARNT, CALCA, STAMBP, MDGA1, PRSS27, PLXNB3, LAG3, FCRL1, MAX, MEPE, CTSF, NT5E, BOC, DGKZ, THOP1, PTPRF, EPHB4, PRSS2, CD83, CNTN2, PDCD1LG2, CDH2, IL16, LIF, BACH1, TNFRSF10B, CD40LG, TNFRSF12A, AHCY, PGLYRP1, C1QA, PLAU, NCR1, MICA, C1QTNF1, FGF21, MMP7, KAZALD1, SIRPB1, CD244, NCF2, IGFBP3, ITGAV, CST6, FAP, CD302, HEXA, NUCB2, TIMD4, FES, PRKRA, CLEC4C, MMP12, LGALS7, TNFSF10, ICA1, PCSK9, FCRL6, RASSF2, IGFBP2, CEACAM8, IFNGR2, IQGAP2, RAB6A, CD200, CCL14, AIFM1, HAVCR1, PEAR1, CD99L2, CA3, EGLN1, DKK1, TFPI2, SPINK4, GPNMB, ADAM23, CLEC6A, GH2, LY75, CDCP1, NMNAT1, PDGFC, LGALS4, TNFRSF21, FCGR3B, CD59, CSF1, MGMT, GNLY, ITGA11, LAP3, CADM3, MASP1, HCLS1, LXN, MANSC1, CRELD2, TNFSF13B, THPO, DPP4, PPP1R2, LGMN, CX3CL1, KLRD1, FKBP7, BCAM, SERPINA7, TNFSF14, CASP2, KLK11, AARSD1, PMVK, WFIKKN1, NPY, PSMA1, DPP6, LYPD1, GLO1, RARRES1, SLAMF7, CCL21, ENG, APOM, IL15RA, INHBC, ARSA, PTX3, XPNPEP2, FCGR2B, HAO1, FCER2, CD79B, IL10, RTN4R, PPP3R1, CCL28, PTK7, LRRN1, IL6R, REG1A, SIRPA, GGT5, CTSD, ADAM8, SLITRK2, DCBLD2, EPHB6, CA1, TBCB, CFC1, LAIR1, BAMBI, LILRB4, PVALB, SCGB3A1, ST3GAL1, CCL8, FGF2, F11, IFNG, FETUB, ATP6V1D, CRX, LRP1, TYRO3, AIMP1, PPP1R9B, FURIN, PLTP, REN, PEBP1, STK4, CPB1, CDH15, IL17RA, EGFR, IL12B, COL9A1, NEFL, IRF9, NCLN, TANK, DECR1, EDIL3, CRIP2, ACAN, PDGFRB, GLRX, PSG1, BLMH, IL1RN, FRZB, LACTB2, MAEA, PILRB, EZR, PDGFB, ICOSLG, TINAGL1, S100A4, CD300E, FUT8, NBL1, MIA, PREB, CST5, OSCAR, ADA, PLXDC1, TMSB10, ANGPT1, ADGRG2, ITGAM, IKBKG, GLB1, CRISP2, RARRES2, PSIP1, SRP14, CXCL14, SEMA7A, NUB1, CD300LF, NPM1, TNXB, PTPN6, CSNK1D, THBS4, FABP6, EDA2R, BAG6, MPO, LSP1, DKKL1, ASGR1, ESAM, BRK1, ALPP, SEZ6L2, MFAP5, DRAXIN, ENO2, TPP1, AKT1S1, WFIKKN2, ERBB4, CTRC, RCOR1, KRT19, CCL20, NPDC1, CD177, COCH, AMBP, PLXNB2, CES2, ADAM22, ADGRE2, AXIN1, CD40, NOTCH3, ICAM2, BLVRB, LILRB5, MIF, NQO2, GFRA2, MBL2, CD46, CCL13, FGF5, ADGRG1, GAMT, SNCG, IL15, SORCS2, TSHB, MILR1, CLSTN2, FUT3, NTF3, LTBR, LYN, CD209, TDRKH, PARP1, QPCT, HNMT, CXCL16, DKK4, MATN3, PIK3AP1, APLP1, IL12A, AFP, PLA2G10, CD207, NECTIN4, ENPP7, NFKBIE, XCL1, ISLR2, LILRA5, TBL1X, FOLR2, VSTM1, SMOC1, COL1A1, CPXM1, TNR, SELL, HMBS, CNDP1, FAM3B, EPO, F2R, IFI30, CDH1, FOSB, CLEC4D, NAAA, ILKAP, NDRG1, RGMA, IL36R, KIFBP, KLK13, PRTFDC1, MMP1, TNFRSF10A, CCL17, IL27, FLT3, EIF4G1, VEGFA, LYPD3, VASN, PTPN1, IDUA, ATG4A, KYAT1, INPP1, ZBTB17, SPP1, RETN, CNTN1, RELT, SIGLEC7, CA2, KLB, CA9, TIMP1, CTF1, FADD, FCAR, NTRK2, SERPINE1, PGF, IL17RB, CASP8, S100A16, DCTN2, LTA, ICAM4, TGM2, PCDH1, FLT1, PRKCQ, COLEC12, GDNF, FGF23, DPEP1, KYNU, NCS1, VAMP5, VSIG2, OMD, SCAMP3, CD33, LILRB1, CLEC11A, CD300C, IRAK4, PTPRM, ALDH3A1, ABL1, IL18, RFNG, CCDC80, WFDC2, SCARA5, MDK, BST1, FLT3LG, FLT4, PARK7, EIF4B, BGN, VWF, ACP6, KLK12, ARHGAP1, ICAM1, NUDT5, NPPC, SERPINB6, NPPB, SCARF1, RNASE3, JCHAIN, USP8, WASF1, NOS3, SPON1, CSF2RA, SMPD1, ADM, GUSB, GCNT1, PRCP, MVK, METAP1, TRIM5, RP2, CD28, CERT1, LAT2, SPON2, HEXIM1, LILRB2, HMOX1, IL10RB, SKAP1, SNAP23, S100A11, EFEMP1, TXNDC5, MAP2K6, PODXL, GFRA1, GAS6, CARHSP1, UBE2F, TNFRSF14, SELP, CLIP2, NCAM1, PRELP, TIE1, NINJ1, CDH17, IGFBPL1, IRAK1, APEX1, CLSTN1, NADK, ASAH2, VMO1, LRPAP1, CRIM1, FCRLB, SOD2, PFDN2, SORT1, CANT1, NPTXR, UBAC1, EGFL7, LDLR, GALNT7, SRPK2, CD163, PRDX6, MCFD2, COMP, CAMKK1, AMIGO2, LYAR, CCL5, BST2, PLA2G4A, IL1B, ITGB7, HSP90B1, ARSB, NID2, FABP2, HS3ST3B1, WWP2, CD164, B4GAT1, MET, SPINK5, VPS37A, MYO9B, GP6, SULT1A1, YES1, TIMP4, CASP3, IL5RA, MLN, LEPR, CTSC, SFRP1, PTH1R, WASF3, CPM, AOC1, DIABLO, FGR, HSPB6, OMG, DAG1, TNFSF12, CXCL11, HMOX2, CLMP, CDC27, AKR1B1, CD300LG, MMP9, HSD11B1, ANGPTL3, DPEP2, AGR3, CD93, MMP3, LRIG1, AGR2, DSG3, HBEGF, CD84, SDC1, TCN2, RBKS, TNFSF13, BCL2L11, ENTPD2, CA6, IL12RB1, GP1BA, SEZ6L, S100P, MARCO, MB, PAK4, OLR1, ITGB2, DCTN1, CNTNAP2, CD48, NTF4, PTPRS, CCL19, RGS8, GRAP2, IL10RA, ABHD14B, MEP1B, FKBP4, GOPC, GSTP1, ELOA, MMP10, CRNN, DPP10, ROBO2, FCN2, CD58, IGF1R, PCOLCE, CD2AP, CST3, VCAN, NFATC3, VWA1, CLEC14A, PAEP, CALR, PRKAB1, ESM1, CRADD, PFKM, PLAUR, CCN1, CD4, REG4, DLK1, ANXA1, SOD1, ENTPD5, DPP7, LRP11, CD63, ACE2, CTSS, FOXO1, CNPY2, NRP2, EREG, SDC4, PIGR, CSTB, LCN2, CCL27, GFRA3, STIP1, TNFRSF6B, ADAMTS15, LAMA4, CRIPTO, MAD1L1, SPINK1, SUMF2, LHB, PAMR1, FCGR2A, ADAM15, ITGB1BP1, CSF3, EPHA2, COL18A1, IFNLR1, SIT1, PTS, TOP2B, GH1, SCGB1A1, CXCL6, EGF, SPINT1, BTC, FKBP1B, METRNL, ALDH1A1, SCGN, SMOC2, LGALS8, MAGED1, PON2, RRM2B, TGFBI, HS6ST1, CLEC7A, APP, CXCL9, DDAH1, DSC2, TXLNA, CTSH, ROBO1, WIF1, IL3RA, CPA2, FBP1, TNFRSF1A, KLK6, PRSS8, ERBB2, PRTN3, PILRA, IL18R1, ITGB6, IL33R, ICAM5, ACAA1, SPOCK1, ERBB3, FSTL3, TNFRSF1B, CRKL, FUCA1, SCARB2, ANXA4, SLAMF8, APBB1IP, JAM2, VIM, ADAMTS13, TYMP, DAPP1, PODXL2, HAVCR2, COL4A1, PPY, HTRA2, F11R, CCL11, TRIM21, TFRC, SCLY, CXADR, CPA1, PLAT, PLIN1, TNNI3, IRAG2, CCL2, GSAP, SFTPD, KLK10, CTSV, ANG, NRCAM, SCARF2, MESD, NELL1, ACVRL1, CFHR5, STX16, CDKN1A, IGFBP1, HDGF, KLK8, PCDH17, DKK3, IL22RA1, GBP2, PSMD9, CDON, ERP44, ITGA5, VCAM1, PLA2G7, SMAD5, ICAM3, SIRT5, METAP2, IL2RA, BCAN, AMN, IGFBP7, GGA1, CD6, LGALS3, FABP4, PTN, MOG, FCRL5, CEACAM1, PRDX5, MFGE8, IL18BP, CTSL, TMPRSS5, TFF2, CXCL10, DDR1, CEACAM3, IL32, CETN2, IL17C, GFER, TNFRSF4, TFPI, L1CAM, CD27, NAMPT, IL7R, ANGPT2, GZMB, NBN, INPPL1, TGFBR3, MRC2, FHIT, EIF4EBP1, DCTPP1, ROR1, CLEC10A, ENAH, CD160, SSC4D, PPIB, CDH6, DRG2, SH2D1A, F7, PAPPA, SCGB3A2, CXCL17, GDF15, SPRY2, F3, CR2, THY1, IL7, UNC5C, CHL1, GKN1, FKBP5, SH2B3, ALCAM, TFF3, MSTN, ARHGEF12, SPARC, CDHR5, PXN, CNTN5, CDHR2, PTPRJ, SERPINA12, TEK, LAMP3, DUSP3, MATN2, PPM1B, CBLIF, CD74, CTSO, MSMB, IL20RA, ECE1, CD274, LPL, CCL25, CPE, GZMA, GDF2, AREG, MMP2, CKAP4, TNFRSF13B, HGF, CHI3L1, IGF2R, KIT, AGRP, ARTN, CLSPN, ACTN4, GALNT10, OPTC, DFFA, BMP6, CDH3, SIGLEC10, CRHBP, RIGI, SMAD1, ST6GAL1, CCL7, CLEC5A, DSG4, ITGB1, THBD, CCT5, SELPLG, LAT, PECAM1, DDC, SELE, NID1, EPHA10, SEMA4C, MME, GCG, GALNT3, TREML2, ANGPTL1, IL6, CCN3, AXL, VPS53, CXCL5, CRTAC1, SULT2A1, XG, LAYN, CDSN, ITGB5, TNFRSF9, ANGPTL7, FXYD5, CD8A, NFATC1, CD200R1, TNFSF11, QDPR, KPNA1, SERPINA9, P4HB, DEFA1, CD22, ULBP2, ANXA11, CA12, SNAP29, FOXO3, IGFBP6, FGFBP1, EDAR, OSM, CCL4, STC1, TCL1A, CA4, MSLN, TNFRSF11A, SPINT2, CD1C, SPARCL1, DAB2, S100A12, MUC16, TPSAB1, NECTIN2, IL1R2, PDP1, MERTK, BANK1, SIRT2, SLAMF1, VEGFC, STX6, DNAJB1, CTSZ, SEMA3F, TLR3, MEGF9, CCL15, NAA10, ATP6AP2, PON3, SAA4, RASA1, FAM3C, GPA33, PSME1, GZMH, BIRC2, PHOSPHO1, NOTCH1, IL17D, PSPN, PRDX3, CLEC1B, YTHDF3, KIRREL2, LY9, NOMO1, CCL16, PROC, KIR2DL3, ING1, RGMB, EFNA4, LGALS1, CA13, IL17A, RET, CHRDL2, AGER, SERPINB8, CES1, TGFBR2, PDGFA, ATP6V1F, MYOC, SIGLEC6, GALNT2, MANF, TNFRSF11B, TMPRSS15, TCL1B, RPS6KB1, TNFRSF10C, TRAF2, IL13RA1, ARHGAP25, CBLN4, CDNF, CCL24, RSPO3, TNFRSF13C, IFNL1, CXCL13, CLEC4G, DEFB4A, ITGA6, CA5A, IL1R1, IKZF2, TXNDC15, TIGAR, ZBTB16, PAM, TACSTD2, ITGB1BP2, HBQ1, CNTN4, RSPO1, LAIR2, GPC5, CGB3, ANGPTL4, NXPH1, PVR, CHIT1, CGA, BMP4, CD38, FAS, NCAN, LGALS9, CXCL12, HLA-E, CAPG, FST, NTRK3, TPPP3, FGFR2, CDH5, CLEC4A, DCN, PAG1, DNER, SRC, SOST, TGFA, PRDX1, SFTPA1, ITM2A, VASH1, COMT, SIGLEC9, AZU1, CXCL1, FCRL2, CCN4, TREM1, CRH, EPCAM, UMOD, CEACAM5, TNFAIP8, FABP9, OSMR, TNC, IFNGR1, FOLR3, SIGLEC1, DLL1, B4GALT1, RNF31, IMPA1, IL17F, FASLG, FGF19, USO1, TP53, TNF, CCL3, CD69, NGF, WNT9A, FLRT2, CLUL1, NF2, PRTG, PADI2, MSR1, VSIG4, PI3, C2, ENTPD6, ANXA10, PDCD1, CD70, PLXNA4, HSPB1, IGSF3, BCR, FLI1, NT5C3A, FCRL3, KLK4, METAP1D, TACC3, CA14, SCG2, BID, GAL, REG3A, CD5, THBS2, TPMT, CD109, PDGFRA, CCL23, KDR, PTP4A1, CXCL8, STX8, MAP4K5, IL4R, VEGFD, FOLR1, TNFRSF19, TGFB1, ARG1, LYVE1, CLEC1A, GHRL, PROK1, FUS, TAFA5, AOC3, CALCOCO1, ACP5, NRP1, LTBP2, SERPINA5, CBL, GPC1, ERBIN, MAPT, HPGDS, ENPP2, KITLG, SLITRK6, HSPG2, KLK14, ANPEP, CPVL, GRN, AIF1, HAGH, CRTAM, CCL18
Column: 13195_2022_1113_MOESM2_ESM.xlsx-8_Overlap_CSF_Plasma_Olink-Supplementary_Table_8_Overlap_Between_CSF_and_Plasma_in_Olink
Caption: patients in the Emory Goizueta Alzheimer’s Disease Research Center (ADRC) (Fig. 1, Additional file **2**)  Additional file 2: Supplementary Table 1. Traits for Emory Goizueta Alzheimer's Disease Research Center Cohort. Supplementary Table 2. SomaScan Filter Counts. Supplementary Table 3. Proteins Affected by Depletion of Highly Abundant Proteins in CSF and Plasma. Supplementary Table 4. Platform Overlap with SomaScan, Olink, and MS Depleted CSF. Supplementary Table 5. Platform Overlap with SomaScan, Olink, and MS Undepleted CSF. Supplementary Table 6. Platform Overlap with SomaScan, Olink, and MS Depleted Plasma. Supplementary Table 7. Platform Overlap with SomaScan, Olink, and MS Undepleted Plasma. Supplementary Table 8. Overlap Between CSF and Plasma in Olink. Supplementary Table 9. Overlap Between CSF and Plasma in SomaScan. Supplementary Table 10. Overlap Between CSF and Plasma in MS Depleted. Supplementary Table 11. Overlap Between CSF and Plasma in MS Undepleted. Supplementary Table 12. Correlation Between Olink and SomaScan Measurements in CSF. Supplementary Table 13. Correlation Between Olink and SomaScan Measurements in Plasma. Supplementary Table 14. Correlation Between Olink and TMT-MS Measurements in CSF. Supplementary Table 15. Correlation Between Olink and TMT-MS Measurements in Plasma. Supplementary Table 16. Correlation Between TMT-MS and SomaScan Measurements in CSF. Supplementary Table 17. Correlation Between TMT-MS and SomaScan Measurements in Plasma. Supplementary Table 18. CSF AD Network Module Memberships. Supplementary Table 19. CSF Network Circular Heatmap Values. Supplementary Table 20. Plasma AD Network Module Memberships. Supplementary Table 21. Plasma Network Circular Heatmap Values. Supplementary Table 22. Brain Network Circular Heatmap Values

Genes (2213): HBB, ELFN2, WFDC2, SKAP2, ATP6AP1, OGN, SHISA7, PLTP, FLOT1, EMILIN2, CACNA2D2, MADCAM1, GASK1B, PHB1, SELENBP1, PCDHB15, AGT, MMP28, TXNRD2, PRKAR1A, PTPN6, OLFM3, APOA2, LAMA2, FABP5, PTPRK, BCAT1, DMTN, DSC2, PDCD1LG2, SIL1, HGFAC, EEF1G, AAMDC, IGFBP6, EPHA4, AOC3, SCN1B, C1QB, GFAP, GALM, SOD1, IGSF8, ITGAM, C3, PSMB8, LRP1, SELL, COL2A1, SPARC, G6PD, ME1, SCG2, LGALS1, CDH4, FAT1, ARHGDIA, BMPR2, HBM, DIAPH1, CPB2, NTNG2, OSTN, COL14A1, LDLRAD2, VCL, UQCRC1, CST7, LIPA, STIM1, S100A1, ACP2, ACAN, GPR37, CAND1, FUCA1, CALY, CZIB, TFF3, USP5, WDR44, CNPY3, NOTCH1, PGRMC1, COXFA4, NLGN2, CNDP2, VSIG4, CES1, MFRP, GM2A, GALNT2, GMFB, FABP4, NPTX2, ANTXR1, CHIT1, INSR, GLA, RGMA, ASTN1, CDH1, MAPRE2, MAP4, S100A13, DUSP3, CD151, LUZP2, CSPG5, RAB4A, AK1, COL5A1, OPCML, PSME2, SORT1, APCS, RNF11, LECT2, LRP11, CSF1, LRRC17, PZP, CD46, CTSS, CORO1C, RNASET2, GALC, CYTL1, CAT, NEDD8-MDP1, LRPAP1, SRPX, YME1L1, LYVE1, LMAN1, GPM6A, RAB11B, FAM20C, FZD7, MAN2B1, LILRA4, UAP1, TM9SF3, PRMT5, ATP2A1, VAT1, PTPRF, MST1, CAPG, SNAP25, GNB2, SDK1, CFHR3, ADGRF5, VSNL1, CPB1, TIMP4, PFKP, ANXA11, ST3GAL1, GREM1, ELN, CCT6A, KRT14, PCMT1, GSS, METRN, KRT2, RAB1B, SLC2A1, ARRB1, CHRDL1, GPR37L1, PSMD6, STX11, FCN3, PLEC, LAMP1, SLITRK5, SEMA4D, PSMA5, FETUB, SLC12A5, RELN, CD33, NEFH, CRLF1, SLC24A2, MYL12B, CELSR2, PA2G4, DNAJB11, MYLK, RAB6A, EVI2A, PECAM1, HMGN2, MYRF, P4HB, CTTN, ANGPTL3, ACTN2, C16orf89, COMP, TALDO1, HABP2, CALD1, C1R, OLFM2, ESAM, PLXND1, CA2, PAPLN, PSAP, SRC, TBCA, CA14, HEXA, EDIL3, EIF4A1, HTRA1, GUCA2A, EFHD2, INF2, DSG1, CLSTN3, CPN1, CCK, LIPG, PGK1, DSC3, LDHB, CDH12, PGAM1, ALOX12, CCDC80, C9, TXNDC17, AHCY, SEZ6L2, CHST15, CUTA, EHD3, GCLM, EPHB3, COCH, CNTN5, AEBP1, KL, LAYN, PLXDC1, HSP90AB1, VDAC3, QSOX1, CHST12, CAPN1, PPP2R1A, SLIT3, NETO1, B3GNT8, BMP6, BLVRB, PLS1, ABHD14A, RBP1, DKK3, HEXB, ST3GAL6, NRP1, C6, IL6R, GPX1, CNTN2, TAFA1, CCDC7, DSG2, RTN4R, PRKACB, LTBR, AHNAK, COPA, GFRA1, NTM, SEMA3C, ADIPOQ, VMO1, CAMK2G, ABI3BP, CPA4, KCTD12, ENPP5, PTGS1, LRP1B, FCGR3B, IDI1, CX3CL1, ROBO4, CSTB, CA11, APOC4, ERAP1, PLEKHB1, SLITRK4, CMBL, KLK10, F13B, ASAH1, CPD, ALDH9A1, PAMR1, BDNF, SERPINA10, PODXL2, A2M, LTBP3, SEMA3D, SLC16A1, C1orf56, CAMK2B, NAXD, SPINT1, CNTN1, KRT77, GRB2, TMED2, SIRPA, ADGRG2, BRINP1, STC2, AKAP12, KRT6A, RTBDN, ARSB, PRKCA, LRFN5, CNN2, PNOC, FOLH1, FITM1, WFDC1, APOL1, ITGBL1, DPP10, COL12A1, EPHA5, C1RL, CTSA, LRRC4, RET, CLSTN2, CDC42, ATP2B4, REG1A, RDX, CHRD, YWHAE, PPP3CA, EFNB3, CD5L, C1QTNF5, ST6GALNAC1, F7, LTA4H, UFM1, ITIH5, ECRG4, ARPC2, PCP4, IDUA, MEMO1, SPTB, CHID1, ENPP2, ANXA7, S1PR1, TMEFF2, CNTFR, SH3BGRL, CPVL, HSPA1L, CD47, MARCKSL1, PODXL, MGAT4B, PM20D1, ORM1, MYH11, CACHD1, ICOSLG, MANEAL, SLC1A2, SEPTIN11, KLK11, MAGED2, CASP14, ITGAX, ASPN, PSMA7, UBQLN1, SERPIND1, HSP90AA1, CHGA, FAIM2, FABP1, CRTAC1, PTGR2, ACTC1, GSN, SFTPB, KRT16, SPOCK3, STX12, QPCT, COL1A1, NOTCH2, DNAJA1, MFAP5, VAPA, HSPA4, SCPEP1, CSK, BPGM, FBLN5, FCMR, RGS10, B4GALT1, HBG1, PTPRN2, CD55, ICAM1, IMPG2, FCGR3A, ADAMTS2, RAD23A, APOE, AKR1A1, HP, PGM2, PDIA4, BIN1, TPM1, HSPD1, GSTT1, BIN2, MARCKS, GP1BB, THSD7A, PAM, COL15A1, PIK3IP1, MAP2, UGGT1, SPINK5, PCSK9, C4BPA, CEP192, CHST8, TUBB4B, VWA7, BCHE, CYFIP1, ITIH1, CLEC3B, PYGM, MXRA8, SEPTIN6, RAB7A, TIMP2, PLXNB2, CD99L2, CAMK2D, GALNT7, HLA-DRB1, SEMA4A, EFCAB14, SERPINF2, CRB2, LDHA, CLEC11A, RMDN3, CD109, GCLC, SLC25A3, HYAL1, SEMA3F, YWHAZ, CLU, AMBP, PDLIM1, XYLT1, ANGPTL1, NCAM2, AHSG, CORO1B, ARSG, S100A6, ADAMTSL4, CALU, HAPLN1, HINT1, ADAMTSL2, PHPT1, ANTXR2, KRT9, SORCS2, S100A9, VLDLR, DPEP2, ITM2C, ATP2A3, KPNB1, TPP1, CNDP1, JAM3, IGFBP7, LMNA, CFL1, FGA, WSCD2, NELL1, IGFBP5, GRP, PEA15, L1CAM, SLC39A12, PGLS, GP5, FLG2, PSMB2, KIAA0319L, MMP17, DLD, GDF15, PCDHGC5, FHOD1, SEC14L4, ANK1, SRGN, APOF, FABP7, MCAM, ATF6, B4GALNT1, H2AX, THBS2, TGFBR2, EPHA6, GC, MVB12B, CHST14, HACD3, NEGR1, FERMT1, S100A11, EPB42, NEFM, TMOD3, MBP, NRG3, SCN2B, IFNAR1, DPP3, MAPK1, NME3, CD14, STMN3, HSPA5, APOA1, PLA2G15, ERBB4, TYRO3, NEO1, NID2, CTSO, MFAP2, C1QL1, CDH18, FTL, IGSF9B, EFNB1, CTSF, HYOU1, PLIN3, JCHAIN, DCHS1, GABBR1, PDE5A, SMPDL3B, TFG, TGFB1, MAG, SSC5D, IL1RAP, MAP1B, CDHR5, LRRC4C, ADAMTS8, FLRT1, TCTN3, AFM, UFC1, CPN2, TGOLN2, PTPA, CNTNAP4, ITGB2, SLC38A10, FRRS1L, LRBA, INPP1, CD163, INHBC, CFHR1, STXBP2, UST, PROC, CD36, CPE, NBL1, PEBP4, PROS1, GPI, SPTAN1, HLA-DQA1, MFAP4, GABARAPL2, FSTL1, PRCP, NIF3L1, FXYD6, GLG1, RSU1, MAN2A1, STX7, NELL2, NSFL1C, PDGFRA, IL6ST, PCDH10, CRYAB, GNPTG, TUBB2A, ECM1, TGM2, KRTDAP, PPIB, DSTN, GDA, SERPINB9, TMEM108, TIE1, B3GALNT1, SEZ6, HSPH1, COPS5, S100B, PROZ, CD44, MMP3, SERPINB12, CD99, ALDOA, LOC102724023, TRH, PLXNA1, PCDH17, FGFR1, REG3A, GSTP1, VASN, HMCN1, TOR1AIP1, CDH22, AIF1, PLXNC1, PTGR1, CRHBP, PLEK, LAMC1, KRT1, HSPA8, KDR, SNCG, ENO1, SERPINI1, TMED3, MAT2A, AZGP1, WBP2, PLG, TNFRSF1A, PXDN, SORL1, ARSK, CNTN4, CCN2, COL6A2, HSPA13, SCRG1, LY6D, MIA, CFH, CKB, TWSG1, CA4, MRPL33, NRN1, TAFA2, BASP1, EFNA1, PON3, SOD2, CCDC126, DAG1, LTBP2, ARMH4, PI16, PEDS1-UBE2V1, SOD3, NQO2, MYL6, NGFR, C7, HADHB, SUGT1, VGF, RNASE4, IGFBP4, ELOB, CEL, AP1B1, NAGA, SERPINA5, MANEA, CD248, GSTM3, MANF, TMEM59L, RTN4RL1, HS6ST2, EVL, OXR1, TCP1, TMX1, ATP5F1B, PRDX1, ADAM15, AGA, GPC1, SH3BGRL3, MELTF, PRNP, YWHAQ, C5, HS6ST1, CPXM1, SERPINB1, GPX3, CD81, CTSZ, YWHAH, GNPDA2, KRT78, PARK7, CD200, PTK7, ATP5PB, UBE2L3, PSMA6, UQCRFS1, PLOD1, MAMDC2, NEXN, PAFAH1B2, NDST1, GP6, MBL2, TXN, IMPA1, ADAMDEC1, NXPH1, HK1, FGFR2, GRAP2, BTK, RARRES2, FDPS, ADAMTS1, WIF1, NINL, NXPH3, LINGO1, EMILIN3, CAVIN2, PPP5C, VCAN, ANXA5, LCN2, CILP, MAN1C1, ARSA, NLGN4X, MPP1, TAFA4, CDH15, XXYLT1, TENM2, CAPNS1, BMP1, MAN2A2, COTL1, PDXP, APOB, NPTX1, FCN2, DYNLL2, STOM, CCT3, PKLR, SPON1, LILRA2, GALNT10, LCAT, SMS, CALCA, SRI, NSG1, ARPC1B, NDRG4, RNASE2, ST6GAL1, DIP2B, SPTBN1, GLB1L, S100A4, NECTIN2, MPIG6B, GAA, PLPBP, B3GNT9, DSC1, TAGLN, CTSH, CA3, SERPINB6, ADI1, LOXL3, FST, GASK1A, LDLRAD3, ALDH1A1, IDH1, FERMT3, ASRGL1, YWHAG, PPP1CA, DPP4, RAN, CPQ, PGM2L1, ADM, HCN1, FGL1, SERPINA3, TMEM132E, PIP, PIN1, CALM2, SUSD5, HPCAL1, SLC38A6, GJA1, AGRN, RBP3, GLOD4, BPNT2, CS, HBQ1, PVR, PCYOX1, KRT10, SERPINA11, SAR1A, ITGB3, KLK7, CYCS, LRFN4, PBXIP1, RASA3, CLN5, DBI, APOA4, COX5B, XPNPEP2, FLRT2, GALNT5, MAP2K1, THSD4, TMEM25, XPO1, QSOX2, GALNT1, MGLL, CTSL, PRELP, LDLR, MUC5B, ACTB, MAPRE1, H3-4, MRC2, ADGRG1, HSPA2, HPRT1, ACTR3, GSDMA, ANGPTL4, ASPH, GOLM2, CCL5, ARF4, TMX3, HEPACAM, NTRK2, MATN2, TENM3, CBLN2, LACRT, TYMP, LOXL1, AKR7A2, NAXE, B2M, PCDHA6, ACYP2, ADGRL1, HBG2, LYPLA1, TPP2, SNCB, AHSP, RAP1B, B4GAT1, VTN, INHBE, DDRGK1, SERPINE1, EMILIN1, PITHD1, MPP2, SHBG, APLP1, TXNRD1, PCDHB16, RAB2A, LTBP4, RAC1, BPNT1, HRNR, OAF, PFN2, IDS, RGN, KIF2A, HBD, PIGR, HEBP2, CFHR4, KRT17, PCDHB14, FTH1, RPS12, LINGO2, CFHR2, SCGB1A1, YARS1, TFPI, SLITRK1, CDH9, PTPRJ, PRND, PAPPA2, CXCL12, AMY2A, CCER2, ATP1A2, MDH1, DDAH1, CACNA2D3, KRT5, VASP, CHST10, FLNA, BST1, PON1, FAP, EXT2, CDH19, TSPAN9, PLEKHB2, SERPINA1, H6PD, CAST, CLIC6, PTPRR, PRSS1, CTSB, CPPED1, PPT1, FKBP4, ATP2A2, CST1, GRN, TNXB, PSAT1, ST6GAL2, S100A8, SPINT2, UNC13D, PTPRT, HADHA, MTHFD1, C2, GDI1, ITIH2, BCAN, PDIA6, ABCA2, SCN3B, IGLL1, BLVRA, PRL, NUCB2, SLC12A2, ICAM3, NSF, CCT4, H1-4, WFIKKN2, ENPP6, NPC1, HSPB1, SLC25A6, MXRA7, FAM3B, TXNL1, TMEM59, NTS, RAB5C, LCP1, ALB, ADAMTS4, CMTM5, LTF, TUBA1A, CLSTN1, TMEM178A, MCFD2, POMC, TMEM248, ZFPL1, DMKN, SEMA6B, LY86, LRRN1, RAP2B, SCUBE2, CFI, EFEMP1, EPHB4, NCSTN, DDR1, VIT, SLC39A6, DNPH1, NPTN, TREML1, HSPG2, ISLR, AARS1, FSTL4, PSTPIP2, NPTXR, OS9, FLT3, SEMA3B, TPPP3, XYLT2, ADAM28, CLEC5A, MGP, GNAS, ANGPTL6, ADGRB3, LAIR1, SULF2, PSMB1, GNB1, BLMH, OSMR, ZG16B, SDK2, HAGH, CTHRC1, ESD, DNASE1L1, OMG, CHI3L2, RAC2, NUDC, FUCA2, DEFB1, PILRA, SPARCL1, DDB1, ACE, TGFBR3, PLD4, LMAN2, SELENOF, GAL3ST4, SLC39A14, DIPK1C, CEP128, VPS53, DSCAM, MDGA1, SCUBE1, CACNA2D1, COL4A1, OLFML2A, GFRA2, ACVR1, GNAO1, FAS, APEH, SEMA3G, MMRN2, TMEM132D, RNH1, USP14, GSTO1, MMP15, MAN1B1, ADAM11, SNCA, VWA1, SCUBE3, KYAT1, CORO1A, SEMA6A, APOH, GYG1, ARPC5, PEPD, SHISA9, VSTM2B, SLC39A10, TOR1B, HLA-E, PRG4, SERPINC1, UGP2, FGL2, RAP1GDS1, NRGN, CSMD2, HSPE1, CD177, MGAT5, FAM3A, TPBG, LGI1, FAM171A1, EIF5A, F13A1, CHST11, PITPNA, MAOB, BGN, KIAA1549L, FREM2, OLFM1, EEF1B2, CTSD, ACYP1, ART3, B3GNT2, FOLR1, F11R, GLB1, PDCD10, FBN1, TKT, ROBO1, MYDGF, NCAN, LRRTM2, MGAT2, GFRA3, DDI2, CDK14, ATP5F1C, ATOX1, CLIC4, LAMC3, CAPZA1, FYB1, RNF150, COL21A1, POMGNT1, EXT1, MEGF10, AMY2B, CRYM, PLBD2, SCGB1D2, CNTN6, LNPEP, LGALS3, CSPG4, VSTM2A, STX1B, IGFALS, SVEP1, LAP3, LPL, PEBP1, TAC1, PSMA4, NRXN3, ALDOC, PCDHGB7, TNR, UBA1, DIPK2B, MPO, THBS4, SFTPD, DBH, TMEM132A, GNG5, CCT8, FABP12, GALNT13, C8G, CRELD1, SEMA4B, GALNT16, CALML5, PTN, ITLN1, NCR3LG1, SFRP4, SPOCK2, ENTPD6, PTPRM, RARRES1, CCN3, MMP24, SCGB2A1, IGF2, APOC3, PSMA2, CFP, TBXAS1, NHERF1, NTNG1, MYH9, GRIA2, CHGB, FLNB, PGA4, PABPC1, BTN2A2, SERPINA4, SEMA6D, F10, FOLR2, COX4I1, TPM4, GDI2, PCDH7, LAIR2, SCAMP1, PDLIM5, DCC, GFUS, HBZ, MXRA5, NEU1, NOMO3, DGCR2, CDH2, CBLN1, CRISPLD1, FN3KRP, SPP2, PTGES3, C4A, PSME1, TGM3, PGLYRP2, SEMA3A, MOG, DPP7, NPEPPS, PPM1L, LRG1, MAP1LC3B, ROBO2, CFL2, LSR, INHBA, PLXNA4, TENM4, LGALS3BP, PDGFD, WSCD1, MASP1, PCDH8, CEMIP, TLL1, CBR3, CXADR, ERAP2, CBR1, PRRT2, MRC1, FSCN1, DCBLD1, DLG4, CCT2, ANGPTL2, SAA2-SAA4, PPP2CA, ENG, LASP1, FCGR2A, NENF, EPHA10, MSLN, EDN3, LAMP5, LRP8, PDGFRB, RNF13, NRCAM, FXYD7, ZP2, RTN1, DDAH2, PLCB1, ADAM22, ACP3, LILRA3, ATRN, GDF10, LINGO3, TNFSF13B, EGFLAM, IGF2R, ANXA1, VDAC2, MMP14, ANPEP, THOP1, TNFRSF14, PRAP1, WDR1, RAB27B, LILRB1, SPP1, ADH5, PAK1, PRRT1, GLUL, NOTCH3, PPP3R1, LUM, ACTR1A, CALB2, PRDX2, GNPDA1, COA3, ADAMTSL3, PLXNA2, CBLN4, PENK, GOLIM4, LRRC4B, TMEFF1, EXTL2, APMAP, SST, PNP, CDH5, SEPTIN7, PCDHGC3, LEAP2, BAMBI, SEMA7A, CAPZB, TPM3, PLA2G7, PDGFRL, RNASE1, NUDT5, ELMO1, VEGFC, STMN2, CRABP1, PCDH18, FABP3, CGREF1, MT3, SBSN, APOD, CHAD, GSTM2, MANSC1, IGLL5, HMBS, LY6H, AQP4, ABHD14B, RGMB, COLEC12, CBLN3, COL23A1, FGFR3, F11, FGFBP2, EZR, RCN2, DNAJA4, TAGLN2, TNFRSF8, CSRP1, AXL, TF, OMD, POMK, ENTPD4, FN3K, ANG, CFD, TMEM132B, CD84, KRT31, GAPDH, FAT3, EPDR1, RASGRP2, GGH, APOC1, UNC5D, SDF4, LFNG, HLA-A, TUBB, PARVB, IGSF1, SVIP, CRP, CHSY3, CAP1, FGG, CDH6, NME1-NME2, RNF130, B4GALNT4, JAM2, NRP2, INAFM1, ALDOB, EPB41L2, CCS, LRIG1, UCHL3, EFEMP2, GALNT11, NEDD8, PCDHGB5, MMP2, CPLX2, MFGE8, C1QA, SERPINE2, PROCR, SNED1, B3GNT7, LRIG2, BID, MTPN, LCP2, KRT6B, CXCL16, HPSE, B4GALT3, VWF, NPDC1, ABI1, KNG1, COL3A1, HSP90B1, APOM, SDC2, ATP1A1, SCGB1D1, RIC3, GDF11, NPY, CTSC, DNER, CDH8, MOXD1, RXYLT1, SLITRK6, BMP7, HPR, SMOC1, C1QTNF4, LRFN2, STX1A, SLC5A5, CYB5R3, DTD1, IGFBPL1, ARHGAP1, PCSK1N, GNAI2, SF3A1, AP2A1, COL16A1, YWHAB, SERPINA7, TUBB1, DNM1L, SLC2A3, GNS, ST13, B3GAT3, ST8SIA5, SCN4B, LTBP1, DPP6, TCN2, C1QL3, GALNT6, HEG1, ILK, ADGRL3, GPR180, TWF2, CSTA, DNAJA2, MINPP1, COL6A1, MYH3, BACE1, TPI1, PLXDC2, RHOA, BGLAP, PRKCSH, PCDH1, PRDX3, GPLD1, CCT5, CADM4, ALCAM, DCBLD2, MPZ, ADIRF, PSMA3, CAPZA2, H2BC21, UNC5C, TOMM22, ENTPD5, OLA1, MEGF8, PDGFB, PGM1, SH3BGRL2, RAB18, CETP, RCN1, LCN1, CFHR5, PRDX5, ATP6AP2, RAP1A, GLDN, ERP44, CSF1R, VCP, F5, RTN4RL2, FSTL5, FKBP2, SCG5, AKR1C1, TENM1, POSTN, QDPR, ITGB4, FAM234A, SERPINA6, NICOL1, GRID2, RBP4, NAPA, PCDHGA9, SCG3, PTGDS, HAVCR2, ADH1B, FBLN7, ADAM9, PRPS1, CRYZ, FMOD, CANT1, PDCD6IP, ANXA4, TNC, YKT6, PPIF, PDGFA, BTD, MLEC, SMPDL3A, EEF1A1, GBA1, FLG, FAH, UCHL1, ACHE, BCAP31, H2BC18, TIMP3, SEMA6C, NECTIN3, TIAM1, ACTN1, SARAF, RTN4, PCDH19, PCSK2, PPIA, TGFBI, SORCS3, BPIFB1, DNAJC3, CRK, GMFG, BKGD, PALM, CPXM2, CNTNAP3, FRZB, METRNL, CYRIB, GALNT18, THBS1, YIPF3, ITGA2, PDIA5, AMIGO2, KCNE5, SDCBP, MOCS2, COL6A3, SPON2, KRT4, SYT3, RAB14, C1QTNF1, ARPC3, STIP1, NCAM1, NFASC, PTPRU, A4GALT, DNM1, SELENOP, ARL3, ITGA6, SLPI, GOT2, C4BPB, GOLM1, STMN1, DNPEP, EPB41, RFNG, ASGR2, CAMK2A, PCDHAC2, SEMA4C, LYNX1, LPA, ARF5, DLK2, CELA2A, COL5A2, FAM174A, FAM3C, C1QTNF3, THY1, CD74, HDHD2, SQSTM1, ERP29, SLITRK2, SORCS1, PSMD3, CLIC1, ADSS2, CLTC, ATIC, PRKAR1B, ACTR2, GXYLT1, WNT4, C1QBP, CDHR1, DRAXIN, PCOLCE, MB, MYH14, DDR2, ANXA6, ULBP2, SAA1, PVALB, APOA5, CANX, PTPRG, PLD3, LIMS1, CDH13, PSMB7, C1S, PFN1, H1-5, SEZ6L, FBLN2, SERPINB3, ATP1B3, DDT, ADGRG6, GGT7, EFNA5, IQGAP2, PLOD2, MGAT1, GPRC5B, NRXN1, PTPRS, SHISA6, NTRK3, CDSN, IL1RN, EPHA7, CA1, ANXA2, VAT1L, AKR1B1, SKP1, B4GALT2, TNFRSF21, SPESP1, PRDX6, JUP, PPBP, METTL21A, SUMO3, PSMB4, CARHSP1, VPS4B, NPPC, ARG1, ADA2, PTPRZ1, OLFML1, ITIH4, SLC25A5, UNC5A, DPT, TXNDC12, SEMA3E, SPTA1, VNN1, DSP, UBASH3B, PSMC2, KRT80, GPC4, ECM2, OTUB1, NCMAP, PCSK6, DISP3, FHL1, ENPP4, ST6GALNAC5, EPHB6, TNFRSF19, HIBADH, CST6, ADAM10, IGSF21, MSTN, IL1RAPL1, PCDH12, ECE1, TAAR9, EPHB2, GABARAP, ITGB1, GPR158, LRTM2, CRISP3, SPRING1, CSF2RA, PDIA3, ARPC4, ROCK2, MGAT4A, ADGRB2, DLST, CNTNAP2, SLITRK3, MAN1A2, PODN, IGLON5, PLXNB3, MT1F, EXTL3, CHL1, CTBS, FKBP1A, NEFL, NBR1, PTPRD, TLN1, CDH10, C8B, AP1G1, MT1E, FKRP, PGD, COL1A2, CPAMD8, NDRG2, ORM2, GAP43, RNASE6, LYZ, DPYSL2, CADM1, OSCAR, CNTN3, FZD1, TMED4, RAB1A, CADM2, CNP, GOT1, VIP, AP2B1, ACVR1B, IGFBP2, FGB, EEF2, GAS6, AJAP1, GSTK1, VIM, FCGRT, GBE1, ITM2A, CST3, ADAMTS13, MMP9, POFUT4, GART, ARF3, CD320, LYSMD3, UBL3, MRI1, FCN1, ADAM23, FN1, MIEN1, F9, KRT85, ZYX, CD93, TMPRSS5, COLEC10, SLC4A1, SELENOM, GANAB, GPC5, ITIH3, OLFML2B, MAPT, GPD2, GALNT17, MT2A, FIBIN, HLA-C, ACP1, PCDHGB1, ARHGDIB, CCL14, RAB10, NNT, NUCB1, TMED7, MAN2B2, UBE2V2, MERTK, SPOCK1, PCP4L1, VDAC1, VEGFA, CD59, LILRB4, ITGA2B, DCN, GRIA4, TGFB2, CNTNAP5, PCDHGC4, WARS1, MIA3, PRSS23, PTMS, UBC, CORT, TAGLN3, ADAM17, ACLY, PTTG1IP, NLGN1, COL11A1, BCAS1, PYGL, CADM3, FLNC, COLEC11, CA10, EGFR, TPM2, CDH11, BSG, LGALSL, MPI, CP, CARTPT, SYT1, COL28A1, LILRB5, LBP, DCD, ACAT2, GINM1, MESD, TAC3, LAMA5, IGFBP1, PSMB3, LIFR, MMRN1, PCDHB9, CNRIP1, PKDCC, TPST1, PAICS, HS6ST3, HPX, MAN1A1, KIT, LSAMP, TINAGL1, CPZ, FSTL3, ATP5F1A, STC1, CHST6, KLK6, OLFML3, OGFOD3, LAMB2, VSTM2L, ADA, LHPP, CD58, TXNDC5, UBE2N, PCDHA9, PDYN, ICAM2, CDH20, NUTF2, MEGF9, MIF, CALR, RAB4B, F12, ART4, IGF1, SFRP1, APP, ROR1, ANGPTL7, PTPRN, IGFBP3, GSR, MSN, NPC2, UNC5B, APOC2, ISLR2, PF4V1, GLRX3, ST8SIA4, SLC3A2, ALAD, SHH, PREP, FAM177A1, MPST, LAMB1, RNPEP, ADGRL2, CHI3L1, CALB1, SEPTIN2, FZD8, MILR1, PKM, CAB39, NECTIN1, ADD2, OIT3, EBI3, HROB, RAB5B, SERPING1, PCDH9, PRG2, C1GALT1, LAMA4, SUCO, GNAQ, IDH2, PLS3, CD9, SHISA5, A1BG, THBS3, ALPL, ADCYAP1R1, CRKL, TUBA4A, GLTP, ACTN4, PCDHGA5, ATP5PO, PLXNB1, JAG1, NXPH4, HEPH, CILP2, ENOPH1, SCRN1, RNASE3, TKFC, PLOD3, NAP1L4, ATP1A3, HSD17B4, SGCE, PSMA1, TOLLIP, HLA-DRA, CREG1, MDH2, GLO1, ADPGK, TUBA8, CLMP, MASP2, AP2A2, UFD1, SIRPB1, TTR, C1GALT1C1, IL18BP, MDGA2, SIAE, COL4A2, TIMP1, CAMP, KRT6C, ENDOD1, HAPLN2, ATP1B1, PSMB6, F8, S100A7, SYP, BCAM, PF4, CEND1, MYL3, ADSL, NID1, PDHB, ACO2, GLIPR2, FAT2, FBLN1, F2, VCAM1, PRRT3, EFNB2, NHLRC3, COL18A1, NALF1, FCGBP, SEL1L, DNASE2, APLP2, KIAA0319, PCSK1, SYT2, STAB1, ERBB3, LYN, C1QC, MYOC, NAP1L1, GALNS, GALNT15, LRP4, TRIL, TPH1, NLGN3, MANBA, SELP, KLKB1, ITM2B, GLRX, PAFAH1B3, ADGRB1, AASDH, NECAB2, RAD23B, SNX12, CDH7, KITLG, TMEM132C, ST8SIA3, TMEM130, HRG, IQGAP1, PIP4K2A, SERPINF1, PHB2, SYNJ2BP-COX16, NRXN2, RECK, TFRC, LGMN, NT5E, ATRNL1, TPD52L2, CLEC7A, GP1BA, SAA2, MATN3, BOC, PFKL, SIGLEC14, PPIC, GPNMB, TPT1, LAMP2, ICAM5, C8A, ATP1B2, TRHDE, NAGLU, CPM, MET, RIDA, OXT, GGCT, FLRT3, FAM20B, HSPA1B, CLUL1, ADAMTS3, ENO2, CHST1
Column: 13195_2022_1113_MOESM2_ESM.xlsx-11_Overlap_CSFPlasma_MSundeplet-Supplementary_Table_11_Overlap_Between_CSF_and_Plasma_in_MS_Undepleted

Paper: PMC9670630
